Paper: PMC9637194
Gene lists read by software from the paper's tables and supplementary files (Rummagene). Names were converted to human gene symbols, whatever the organism studied; row order is not kept.

Column: 41467_2022_34514_MOESM12_ESM.xlsx-Sheet1-Unnamed_1
Caption: included an additional four PFA and four RELA primary tumors from a previous study (GSE8777**9**)  Supplementary Data 9
Genes (24): IRF2, SPEG, PRDM13, SLC45A3, KLF11, DLGAP4, ASB10, WAC, DES, NCDN, SOWAHA, SFMBT2, CDC50B, WWC3, MELTF, MEDAG, BANK1, UCK1, CCR10, SMTN, CTCFL, ZNF232, CYB5A, KIAA1614

Column: 41467_2022_34514_MOESM12_ESM.xlsx-Sheet1-Unnamed_2
Caption: included an additional four PFA and four RELA primary tumors from a previous study (GSE8777**9**)  Supplementary Data 9
Genes (84): CACNB4, DGKA, MAP3K5, BLCAP, CLEC4A, CERS3, ZNF135, LRBA, ANKRD33B, TNFRSF11A, MLNR, SHISA6, DCHS2, AANAT, SLC6A7, CORO2B, SMARCA2, URGCP, OLFM2, PLCH2, PLPP7, NIBAN2, MAN2B1, CD6, B3GNT6, ZBTB40, SH2B2, MOB3C, PDE2A, ADCY2, TMEM151B, PAX6, EEF2K, LRRK1, PPP1R14C, ZNF750, VWA5B1, DNASE1L2, OTUD7A, UBALD1, SRGAP3, ITGAL, IRX6, CMYA5, SNX29, RBM10, LAMA3, KCNS1, NKD2, STK11, TESMIN, GPER1, XRCC3, PALLD, HSPB9, CNPY1, HEYL, MFSD6L, CABLES1, SCAPER, ZIC4, RIN3, KLB, SPIDR, LTBP3, ASTN1, PRR35, ESRP2, DACT3, KLF2, ZNF521, TGFB1I1, NEK4, FASN, JAG2, ZNF837, GNAS, FLNA, ZFP41, TRPM4, WDR83, PRKG1, WNK4, SPACA6

Column: 41467_2022_34514_MOESM12_ESM.xlsx-Sheet1-Unnamed_3
Caption: included an additional four PFA and four RELA primary tumors from a previous study (GSE8777**9**)  Supplementary Data 9
Genes (10): KISS1, PLEKHG1, CPAMD8, TLE1, CNN1, EMID1, ARHGAP25, GNA15, DRD2, FADS2

Column: 41467_2022_34514_MOESM12_ESM.xlsx-Sheet1-Unnamed_4
Caption: included an additional four PFA and four RELA primary tumors from a previous study (GSE8777**9**)  Supplementary Data 9
Genes (23): VAV1, LHPP, SLC5A5, FNDC11, ITGB2, SALL1, PDXK, EVA1C, TBC1D10C, TMEM268, SNCB, SLC12A5, STRN4, PTPRT, FCAR, TSPAN14, LRTM2, TRPV4, ENTREP2, CD82, IGFBP2, CACNG2, ZNF775

Column: 41467_2022_34514_MOESM12_ESM.xlsx-Sheet1-Unnamed_6
Caption: included an additional four PFA and four RELA primary tumors from a previous study (GSE8777**9**)  Supplementary Data 9
Genes (105): POMC, FCGBP, FOXH1, PLCL2, TIMM13, ANXA2R, SP5, LRRFIP1, FRG2C, CPAMD8, ALLC, PON3, PRRT4, GJB6, GGN, ITPKA, TCF4, MEDAG, IBA57, FAM171A2, PHLDB1, MYO16, ELMO1, NODAL, SDR42E1, KCNC4, DCAF12L1, ZDHHC19, AJAP1, CRMP1, BANK1, LAG3, PNMA8B, PCDHGC5, ESYT3, PPP1R13L, HTR1A, KCNQ4, DDN, SLC10A4, ZFP42, LMX1A, RIMS4, HEPACAM, LFNG, SLC16A5, CCDC3, PLLP, ATP8A2, C17orf107, FIGNL2, FOXE3, GAREM2, SHROOM1, DCHS2, KCNG3, KLHDC7B, LYL1, SLC16A3, PRRX2, EHD1, M1AP, FGF5, TRIM59, IRX6, NR4A2, GDF6, FOXD4, ANKRD33, SYT15, NR2F2, PCDH19, SOWAHA, CPLX1, PHOX2A, TMEM151B, TBXT, ALPK3, GRHL2, SHH, SLC24A4, CLDN23, UCKL1, COL14A1, STK10, CACNA2D4, GPR25, SPATA18, LRRC71, INSRR, ADM2, CRIPTO, TSSK6, GRM5, LRRN4, OPLAH, PODN, EPCAM, IGSF9B, CLEC3B, NCAN, EPS8L2, LCNL1, MPO, PSTPIP1

Column: 41467_2022_34514_MOESM12_ESM.xlsx-Sheet1-Unnamed_7
Caption: included an additional four PFA and four RELA primary tumors from a previous study (GSE8777**9**)  Supplementary Data 9
Genes (13): ZNF541, AK7, DRD1, TMEM200B, LCK, FIGLA, TCIRG1, SLC16A11, CRACDL, PITX3, MAGEE1, NGF, ADGRD2

Column: 41467_2022_34514_MOESM12_ESM.xlsx-Sheet1-Unnamed_8
Caption: included an additional four PFA and four RELA primary tumors from a previous study (GSE8777**9**)  Supplementary Data 9
Genes (176): RACGAP1, ZNF423, PRKCA, ITPK1, TP53AIP1, STX18, AKAP13, CARD14, PITX1, RAB17, UBXN10, LAMC3, TG, BTBD9, TNS3, UMODL1, CENPO, SLX9, C22orf15, SCARA3, EPHA2, WNT9A, ST3GAL1, CTNS, GAS2L1, GNG11, FHAD1, TMC6, OTOS, ITGAV, PHGDH, SPMIP6, AIF1L, MEIS3, WLS, PEX11A, ATCAY, SUFU, CCDC88C, SPSB1, PKIG, FBXW8, AXIN2, SH3RF3, FXYD1, DENND1A, TJP2, SH3RF1, ACMSD, DLGAP1, LCN12, DBI, CABP7, ISLR2, TTYH2, PPFIBP1, ZHX3, IQSEC1, CREB3L3, POU6F1, FOXJ1, ARHGAP45, TM6SF1, TMEM53, UNC79, GALNT2, NOTCH1, EVA1C, PRKCD, TOGARAM2, TLN2, LGALS12, AHNAK, PMEPA1, ALDH3A1, HRH3, KAZALD1, NYAP1, UROC1, LGALS3BP, KATNIP, PDE4D, PIERCE1, CFAP157, EGFR, EYA2, NFIA, LOXL3, ADAMTSL5, INHBB, ELN, ABR, SAXO4, VAV2, CFAP46, IQCK, ASPM, SNAI1, WIZ, MUC2, PGPEP1, SLC7A9, SMARCA2, NHERF2, S1PR1, RNF157, ENOX1, SHB, ITGB4, PDZD2, URAD, ZC3H12D, PLXNA1, BBX, EHF, TCF7L2, ABCC3, CAPS, GRIN1, GRIP2, DHRS4L2, RARB, SLC6A13, MX2, GSDME, RBP1, NTF3, EML6, COPE, TLE1, GLYCTK, TET1, BMF, SLC6A11, GFAP, VSTM2L, DISC1, AGPAT2, LTBP4, CACNA1C, ADCYAP1R1, AFG1L, COXFA4L2, THBS2, MYH6, RIN2, ITGB5, FRMD4B, PLEKHA7, CCDC8, SLC41A3, NEDD9, RHOV, SPNS3, FOXP1, MTA1, STON2, CACNA2D3, EPB41L4B, AMZ1, DSCAM, AMOTL1, TLE2, S1PR3, ERC2, TENM2, SLC39A3, IRAG1, NCS1, ARHGAP25, ODF2, KLK14, NSMF, IGF1R, FADS2, JAKMIP1

Column: 41467_2022_34514_MOESM12_ESM.xlsx-Sheet1-Unnamed_9
Caption: included an additional four PFA and four RELA primary tumors from a previous study (GSE8777**9**)  Supplementary Data 9
Genes (30): GIPC1, RGS14, ATAD3A, IQGAP1, DNMBP, SORCS2, CBX2, PLAC9, MARCHF2, CA5B, PRTFDC1, CDC42EP4, DNAH10, EGFLAM, SLC22A23, GRK5, MAD1L1, FUBP3, ST3GAL4, NTSR1, SSTR5, LIPC, TEX36, SPATC1L, THADA, LLGL1, SYT17, MARCHF8, ZFHX3, MPP7

Column: 41467_2022_34514_MOESM13_ESM.xlsx-Sheet1-Supplementary_Data_10_Differentially_expressed_genes_driven_by_DNA_methylation_boosters_during_ependymoma_relapses
Caption: genes between RELA and PFA tumors. In the RELA recurrent tumors, the expression of **10**  Supplementary Data 10
Genes (107): SMTN, ADCYAP1R1, IRX6, NCDN, SHH, ARHGAP25, RIMS4, EHF, LFNG, SDR42E1, DCAF12L1, LGALS12, INSRR, DCHS2, PKIG, PLEKHG1, TP53AIP1, EPCAM, MX2, KATNIP, ITGB5, GRHL2, ELMO1, TMEM151B, WNT9A, IQCK, WAC, DBI, ESYT3, ZFP42, MPO, TG, AJAP1, ARHGAP45, LMX1A, KAZALD1, ELN, PLEKHA7, KLK14, ODF2, ATP8A2, STX18, PIERCE1, COXFA4L2, CPLX1, TRIM59, GGN, STON2, C17orf107, GRM5, GPR25, CYB5A, WIZ, PEX11A, UROC1, BANK1, FOXH1, PON3, LRRN4, CTNS, TCF4, HTR1A, OTOS, SYT15, MELTF, LTBP4, IGSF9B, NOTCH1, MYH6, CAPS, PODN, SUFU, S1PR3, TCF7L2, TMEM53, FOXJ1, EYA2, SLC41A3, FGF5, CCDC3, TOGARAM2, ACMSD, SLC7A9, DLGAP4, MTA1, UCK1, LGALS3BP, CCDC8, NODAL, SP5, DES, FADS2, EPHA2, PMEPA1, SLC39A3, ALDH3A1, ZHX3, DENND1A, COPE, POU6F1, PLCL2, WWC3, ZNF423, MYO16, KCNC4, CRMP1, ABCC3

Column: 41467_2022_34514_MOESM11_ESM.xlsx-Sheet1-Unnamed_1
Caption: 5 kb of known target genes (Supplementary Fig. 4C, D). In the RELA patients, 5**8**  Supplementary Data 8
Genes (462): TECPR2, DUSP4, SNAP25, SYN2, EBF4, TRIM17, ANKH, MTCL2, SCNN1A, TRRAP, NSUN2, GAL3ST2, TERT, DIP2B, CHID1, MN1, ALOX12, SDF4, HHEX, VPS53, CABLES2, HECTD4, TMEM175, FOXN3, DISP2, ANKS6, SPTBN2, E4F1, TBC1D17, DENND2B, PPP2R2C, MAPT, NCAPD3, PPP2R1B, CTBP1, EVI5L, C14orf132, JARID2, NUP85, THAP4, ARHGEF7, SLC43A2, FDXR, TMOD1, SLC15A3, SNX18, CACHD1, ERGIC1, BDH1, BEGAIN, SRCIN1, SHANK3, TLE5, IL34, TSPAN9, UBASH3B, ZNF511, SDK2, SLC20A2, SIDT1, RAB11FIP3, NPTX1, GRIK5, CAMK2B, POLE, CAPN15, MED15, BRSK2, GFRA2, GNAO1, TMEM63C, STK10, DMRT3, LDLRAD4, PLXNA2, BRD3, MAPK4, ARHGEF10L, GUCY2D, TOLLIP, PCSK9, ZHX2, COQ8A, TEX44, RNF150, SLC2A8, SPOCK2, COL9A2, TIAM1, SNX30, HK1, ZNF598, LRRC41, RETREG1, GRIN2C, IP6K2, MRPS5, CELSR3, KCNA1, HPS1, ZNF236, MGAT3, AOPEP, STAT2, GRAMD1B, TBC1D16, GDF1, NTRK3, SYNGR1, MICAL3, THSD4, PDE4DIP, JAZF1, OSBPL10, KLHL3, LHX6, SRCAP, DGKD, EVC2, AGRN, PTCH1, LY6E, TFAP2C, GRM4, ZSCAN18, KCNK9, CUBN, CCDC102A, CELF2, DAB2IP, MDM2, NTPCR, TEF, SPTB, PIAS4, RNGTT, GPR15LG, RALGDS, COBL, DIP2C, KIF16B, IL17D, EPB41L3, IRS2, FBXL7, MAP1S, TTC7B, NCK2, ITGA9, MGLL, RBP3, ADARB1, MYBBP1A, SUMO3, SNN, AXIN1, ARRB1, GRIN2A, ALDH1L1, FBXO41, PRKAG2, CARS2, KCTD5, PER3, UBE2I, NADK, ARID1B, TSHZ1, TCP11, ADAM11, AHDC1, CD177, CEP104, BRD1, CCDC136, CCNJL, GPR135, TRAPPC9, DOP1B, EPS15L1, EHD1, USP35, MTUS1, ACAP3, ADD2, LSM4, TPCN2, POLR1D, ADAP1, GOLM1, SLC25A22, PDXDC1, STRADA, LRRC4, THRA, RASGRF1, CAPN2, AFF3, TMEM178A, CEP68, MSRA, CLIP1, PTK2, ENPP7, SPINT2, SLC66A1, TOM1L2, PRAG1, FOXK1, DIRAS2, CYP26B1, HR, AFAP1, MAML1, DOT1L, SLC9A8, BCR, CACNA1I, HPCAL1, ZC3H7B, SALL3, TBC1D24, ZBTB46, CDC25B, KDM4B, CUL7, PKD1, SOBP, TRIM71, FRMD6, MOV10L1, ZNF827, APBA2, CRTC1, PYGB, TRIM32, SS18L1, LHFPL6, FSCN2, STX16, CRHR1, DNAAF5, P3H4, MAML3, TRMT61A, MMRN2, PIP5K1C, GCDH, SLC12A2, WBP2NL, C1orf21, GPAT4, PCYT2, SCAMP4, ZCCHC14, F10, MUC4, PRKCZ, FLCN, SVIL, RBFOX3, P4HTM, DOCK1, MAN1C1, SEC14L1, TUBGCP6, RB1CC1, HIVEP3, SREBF2, ACAD11, RABL6, ATP2B4, OSBPL2, PRKDC, ATP2B2, TSPAN5, HPDL, AGAP3, RALY, CBLN3, PLEC, CLCN4, LHFPL2, MAPK8IP3, CLASP1, NCAPH2, ATG9A, SIRPA, ELFN1, COL27A1, BAHCC1, VWA8, PRRT1, LDLRAP1, FOXK2, GMPPA, ANKRD11, TSPYL1, UNC5B, TSPAN1, FHIT, LRRC14B, CAMKK2, SDCCAG8, RNF144A, MICAL2, KCNH1, ZNF444, CRY2, RAB40C, VWF, B4GALT3, RGMA, PTGDR2, SRGAP2, MTCL1, PRKRIP1, GPR160, RPP25L, TECR, UBR4, CHD7, PHACTR3, EHMT1, GPR39, IKBKB, WDR20, CYGB, RAX, AVPR1B, RAI1, SUN1, CTDSP2, ROGDI, UBE4B, STX1B, IGF1R, TSSK6, SUSD2, CLPTM1L, DIP2A, NEURL1, RIMS4, NPR2, PLEKHH3, FAT2, KLHL34, SLIT3, AP2A2, PLEKHM2, AMER2, NOTCH2, STARD10, SMAD7, PRKD2, SSBP3, FAM174B, RASGEF1C, PRDM2, DNAJC6, GABBR2, NDRG4, FAM131C, STMN4, MEGF11, TCF7, STXBP1, LRP1, SCN1B, SH3BP5, TPM4, KLF13, GTF2I, HDAC7, TMEM266, CRB2, SIN3B, PILRA, ZYX, DCUN1D2, PRRC2B, PTK2B, DUSP8, GET4, MYORG, OLFM1, SFRP1, CTBP2, IGSF8, TBC1D9, CCNF, FUT4, MMP17, PCDHAC2, KIF5C, PAK4, RALGAPA2, DEPP1, KLHL26, CUX1, PACS1, NRN1, CAVIN3, UBR1, HPS4, NAPA, KIAA0513, CXXC5, KCNC1, MIEF1, PISD, AGT, TRIO, KCNJ12, IZUMO1, DHX58, ATP10A, TPRN, RTN4R, AJM1, POLR2I, CSRNP1, DEAF1, SSH1, ADAMTS2, RAPGEF1, FURIN, RREB1, RNF112, MCF2L, ISLR2, SLCO3A1, DMRTA2, FZD9, ADORA1, ALPK1, PPFIA4, COX7A1, GFOD1, DFFB, CAND2, KBTBD11, TMCC2, EIF4E3, QSOX2, SCARF2, TBC1D9B, TIMM13, CTIF, IGSF9B, CEP78, SAMD14, MEIS1, NEBL, CCDC85C, CAMK1D, KCNJ9, TNR, UBE2QL1, ENKD1, HIPK2, ACTN4

Column: 41467_2022_34514_MOESM11_ESM.xlsx-Sheet1-Unnamed_2
Caption: 5 kb of known target genes (Supplementary Fig. 4C, D). In the RELA patients, 5**8**  Supplementary Data 8
Genes (47): SH3PXD2B, TNIP2, LCN8, CARM1, GSE1, ATP9B, KIAA1549L, BRF1, UPF1, AHRR, ZNF862, RRAGD, SH3PXD2A, TAFA5, ASAP2, ESRRG, GSK3B, TRAF3IP2, SLC6A6, MYRIP, RUNDC3B, CACNB2, RIMBP2, KCNIP3, KCP, LRPAP1, KCNQ2, NSD2, CERS6, USP20, CDC34, GABRD, MORC3, AKT2, DMRT1, EIPR1, BCL7A, KIF5A, APOL5, EEF1A2, LPIN1, GALNT18, ITM2B, ME1, GATA2, DAZAP1, TMEM11

Column: 41467_2022_34514_MOESM11_ESM.xlsx-Sheet1-Unnamed_3
Caption: 5 kb of known target genes (Supplementary Fig. 4C, D). In the RELA patients, 5**8**  Supplementary Data 8
Genes (47): RIN2, LHX2, EN2, SLC12A7, ELFN2, TIMP2, GJD2, BARHL1, APOC4, HS3ST4, GRID2IP, NSMF, KCNB1, DLGAP1, MYO1D, RARA, KLHL29, PFKP, MAST1, TESC, MEIS3, ADCY4, KMO, FGF18, DRAXIN, SHANK1, CACNA1H, LTBP4, QRFP, TUBA1C, SPSB1, IQSEC1, FAM78A, PTPRF, CSPG4, IL17RD, CHST3, AKNA, IL10RB, RXRA, TLE3, B3GLCT, GNG7, ATOH8, COL16A1, MSI2, ZNF423

Column: 41467_2022_34514_MOESM11_ESM.xlsx-Sheet1-Unnamed_4
Caption: 5 kb of known target genes (Supplementary Fig. 4C, D). In the RELA patients, 5**8**  Supplementary Data 8
Genes (6): SMOX, SH3RF3, PITX1, TMEM132E, C2CD4D, LAMA2

Column: 41467_2022_34514_MOESM11_ESM.xlsx-Sheet1-Unnamed_6
Caption: 5 kb of known target genes (Supplementary Fig. 4C, D). In the RELA patients, 5**8**  Supplementary Data 8
Genes (504): CUX1, JPH4, KIT, ANGPTL7, PACS1, HECTD4, BICDL2, ENGASE, RAI1, TRRAP, DIP2C, MARK1, NAPRT, CPNE7, MXD4, UVSSA, BAHCC1, KCNC1, BAIAP2, L1CAM, C1QTNF4, PIP5KL1, SIDT1, TACSTD2, ATP2B2, BTBD19, CARS2, JARID2, CARM1, TIGD3, DACT3, NR1D1, PYGB, GNA11, KIF5C, SYNE4, FUT2, SIGLEC1, KAZN, PNPLA2, RAB11FIP3, PPP1R3G, NRXN2, GINS4, FERD3L, FAM110A, PTPRN2, MGAT5B, ADARB2, SBF1, ALDH1L1, TOR4A, GCDH, SCT, CSMD1, HS3ST1, USP20, COL5A1, MOV10L1, ZBTB7A, LDLRAD4, CHAD, CRTC1, EHMT1, MDFI, TOM1L2, COL9A2, VIPR2, UBE2I, SPEG, TTC7B, MCF2L, B3GNT6, VWF, PKD1, RNF186, CIRBP, ADAM33, KCNQ2, GFRA2, KCNA3, NHLH1, LPIN1, GMPPA, ME1, SUN1, PPFIA4, SEC14L1, LEP, UTS2R, SPEF1, ALOXE3, AGAP3, GRM4, PRKD2, CCDC102A, PLPP7, GUCY2D, SRGAP2, CTBP1, RTL6, ESRRG, CAMKK2, BEND3, RABL6, KIAA0513, BCAS1, IFFO2, EVC2, BDH1, KLHDC7A, MYT1L, RALGDS, EEF1A2, SCARF2, NEK4, CYGB, KCNA1, PLEKHH3, APOL5, RAP1GAP2, ADRA2A, FUT4, STK11, PTGDR2, TCEA2, PDPK1, IKBKB, DENND2B, SIX2, DGKA, PAQR6, SLC25A22, DNAAF5, COLEC11, PISD, RPP25, ARHGEF10L, ZC3H7B, WNK4, TMEM88, THSD4, DOP1B, CAPN15, ZNF219, PROCA1, MN1, MNMIP1, RUSC1, MYT1, ELL3, RIN3, PHACTR3, CCDC136, SELENOO, MAPK8IP3, KCNC3, STX16, ST14, LDLRAP1, GAK, EPHX3, MAP1S, CACNA1A, EVC, CATSPERQ, ARRB1, PGAP6, FAT2, IRF6, CTR9, DSG4, TNRC18, PVRIG, CELF5, MGRN1, HIPK2, TPCN1, TBX1, CAPN2, MIDN, DFFB, CRIP1, PIAS4, SDF4, DHX58, TMEM63C, SNAP25, PRDM8, SKI, FAM222B, TSPAN4, TSC2, BICD2, STARD10, KCNIP3, NCLN, MICAL3, ZDHHC22, RAPGEF1, CCNI2, LTBP3, DGKD, PGP, RBFOX3, ASAP2, NPTX1, NSD1, DAB2IP, HPDL, SH3BP5, ITM2B, HPS4, NUP85, CHRNE, CCNF, BCL7A, GNAT1, PLXNB2, SLC9D1, MIEF1, AP2A1, LRRC14, CDC50B, GRAMD1B, MRPS5, LEFTY2, TIAM1, ZBTB46, SSH1, GSE1, GPRIN2, DIP2B, HOXB1, CRHR1, ATP2A2, JRK, SAMTOR, APC2, BRSK2, LIN7A, ODAD3, SPEN, WDR20, C14orf132, DEAF1, GDF1, FGF14, PCSK1N, LRSAM1, ROBO2, NR4A1, LCOR, DDX31, COMT, GPR160, PANK4, KCNJ9, NEURL1, FASN, SOWAHD, CAMK2B, ZBTB40, LY6E, COL27A1, NELFA, SHISA6, KCNK9, BCKDK, ALOX15B, MTCL1, ATP9B, DIP2A, IL16, TAFA5, MKX, CLIP1, MAML1, TBC1D24, VPS18, GPAT4, CIDEA, MMP17, DNAJC17, AJM1, TFAP2C, SREBF2, TAMALIN, KLHL34, FLCN, CLPTM1L, RNF112, CHRD, LRRC4, SOBP, COL24A1, CD6, PIP5K1C, ARHGAP36, KMT5C, SHANK3, RYR2, AGRN, FBXL7, MEIOC, ITGAL, BID, ZNF598, DRD4, B3GNT9, MLNR, TEX2, PRRT1, PDLIM7, IZUMO1, PLCH2, GPR39, OSBPL2, ADAM11, ALDH1A3, MEX3B, SHC3, SLC22A11, PER3, PSKH2, WDR86, ESRP2, CANT1, PILRB, RTN4RL1, ANKH, PARP10, TLE5, ARHGEF15, STRADA, CDR2L, THOP1, KLF2, MICAL2, MYO7B, EIPR1, UBE2QL1, RNF150, TBC1D17, PI4KA, STX1B, TBC1D9B, TFDP1, KIF3C, COX7A1, DUOX1, MYH9, LRFN3, PARP12, ARHGEF4, MTMR7, WDR97, GOLGA4, TMEM266, ADAMTS2, PRPH, POLR2I, SCN1B, CEND1, ALKBH7, PIGZ, PPP2R2C, PCDHGC4, STXBP1, MYBBP1A, ZNF511, LHX6, DEPP1, NAV2, EVL, SRCAP, ITGA3, MTSS1, DPM2, HSPA12B, TNR, MTUS1, TBCD, IRF7, PRKRIP1, SEMA3B, GFOD1, SUMO3, TOLLIP, KCNK1, NIBAN2, GRIN2C, PNPLA6, RASGEF1C, NAPA, KREMEN2, LTB4R, MEGF11, MSRA, USP35, HSPB9, SPINT2, PCDHAC2, UBALD1, NFE2L3, ADAMTS13, PPP2R1B, SRCIN1, FAM163A, HSD11B1L, COL5A3, SDCCAG8, ERBB3, IL17D, CTBP2, HK1, PRKAG2, B4GALT3, IGSF8, POLR1D, TSPAN9, TRPM4, NKAIN3, CFAP61, SLC2A8, MUC4, MFSD6L, EVA1B, NIPAL3, SEMA6C, ESAM, FURIN, AMER3, ALOX12, FZD10, NSD2, HPS1, BHLHA9, DAZAP1, SPTBN2, ZNF444, RPS6KA4, SACK1F, SNAPC4, TECR, ZAR1, PEAR1, EBF4, ANKLE2, GATA5, PRKCZ, CAVIN3, APBA2, MGAT3, CHD7, ZNF862, LRFN4, CDC25B, ST8SIA5, PLXNA2, LSM4, KCNF1, IFITM1, GPR84, LAMC2, PCSK9, BCR, TTC22, DLG3, KBTBD13, AXIN1, NOXO1, ZYX, STK25, FN3K, CLDN7, UNC5B, SPATC1, VSIG2, ZNF70, UBASH3B, DLG4, DBP, ATP8B1, RTN4R, JAK1, ZNF467, KLF11, TUBGCP6, CCR10, CREBBP, AIRE, AHRR, TMCC2, TRIO, CBLN3, GTF3C4, PHYHIP, ARHGAP39, ARVCF, DOCK1, PCDHA5, EBF1, CHID1

Column: 41467_2022_34514_MOESM11_ESM.xlsx-Sheet1-Unnamed_7
Caption: 5 kb of known target genes (Supplementary Fig. 4C, D). In the RELA patients, 5**8**  Supplementary Data 8
Genes (24): ANGPTL7, MGAT5B, ADARB2, THOP1, SPEG, SNAPC4, RTN4RL1, TSC2, UBALD1, MEIOC, PGAP6, GPR84, COL5A1, ADAMTS2, PNPLA2, ALDH1L1, MARK1, APOL5, TBCD, TFDP1, GFOD1, SPATC1, BAIAP2, KREMEN2

Column: 41467_2022_34514_MOESM11_ESM.xlsx-Sheet1-Unnamed_8
Caption: 5 kb of known target genes (Supplementary Fig. 4C, D). In the RELA patients, 5**8**  Supplementary Data 8
Genes (204): HSPG2, SYN3, TM6SF1, TTYH2, PLEKHG1, LTBP4, NEDD9, PDIA5, IFT43, TLL2, ARHGEF16, FGF19, CDC42EP4, HTRA1, LHX2, MAPK13, FGFR2, PLAC9, NTN3, FBXO2, CELF4, LHPP, SDC3, GNG7, PHGDH, SPMIP6, OTOP3, C1orf198, BSX, AHNAK, ITGB4, ZNF503, IFIH1, GRID2IP, TIMP2, GNG11, ANKS1A, MSI2, DGKI, NSMF, INHBB, MMD2, GEM, CCDC80, BMF, CASZ1, PDZD2, SUFU, MUC2, B3GLCT, SCARA3, ENOX1, AHNAK2, ACOX3, GLI2, AXIN2, PRKCD, CIMAP1D, MARVELD2, ZNF664, LGALS12, TLE3, TMEM100, FXYD1, TGM2, PTPRE, ANXA2, TMC6, COXFA4L2, GRAMD4, PNPLA7, NBR1, ARHGAP25, MPP7, KLHL29, CTNS, PPFIBP1, AQP4, ZNF438, ALPL, ELANE, TG, RFX4, TLE1, ZNF423, WLS, PDLIM4, LGR6, DRD2, BOC, RGS12, CIBAR2, VANGL1, NIPAL4, FGF18, GFAP, ATOH8, NTF3, CCDC88C, KCNE4, FNDC3B, SPSB1, ELFN2, CPLX3, DRAXIN, C22orf15, IGFBP2, MEIS3, DNAH10, DHRS4L2, DLGAP1, RARB, NHERF2, QRFP, SALL1, XYLT1, DHRS4, ZNF395, RGS20, CACNA1D, GIPC1, AZU1, UMODL1, EML2, GMPR, KISS1, ARHGAP45, PFKP, ACSS1, HSPB8, ANKRD27, BGLAP, TNS1, PITX1, FHAD1, ISLR2, LCN10, FGF3, FCGRT, NXN, LRP4, COL16A1, KIF26A, CBX2, LRBA, SPNS3, SLC6A13, B3GNT5, EVA1C, SMAD3, CACNA1C, SNAI1, EML6, ST3GAL1, DNAJC18, MEGF6, FRMD4B, PRKCE, ZC3H12D, GATA3, RXRA, ABR, EXD3, ANXA4, SBNO2, SYNPO, NKX2-2, ZBTB38, UBXN10, TNS3, CMKLR1, NKD1, COL15A1, S1PR3, WEE1, GAS2L1, AGPAT2, ERC2, ALDH3B1, RBP1, CHST3, ABCA1, SHB, URAD, CHD5, TESC, ACTA1, GSTK1, SH3RF3, ADCYAP1R1, ETV6, GALNT2, IL10RB, MAD1L1, FAM181A, TLE6, SLIT1, IQSEC1, TP53AIP1, RBMS1, MAST4, COTL1, TSPAN14, SLC6A9

Column: 41467_2022_34514_MOESM11_ESM.xlsx-Sheet1-Unnamed_9
Caption: 5 kb of known target genes (Supplementary Fig. 4C, D). In the RELA patients, 5**8**  Supplementary Data 8
Genes (14): ARHGEF16, GRAMD4, MPP7, HSPG2, CBX2, PNPLA7, CDC42EP4, MAD1L1, SYNPO, PLEKHG1, DNAH10, AHNAK2, GIPC1, PLAC9

Column: 41467_2022_34514_MOESM9_ESM.xlsx-Sheet1-Supplementary_Data_6_Candidate_driver_genes_associated_with_DMRs_in_RELA_tumors
Caption: Hyper-DMRs and 59 with the Hypo-DMRs were shared by all the patients (Supplementary Data **6**)  Supplementary Data 6
Genes (46): HIPK2, EVI5L, RASGRF1, C1orf21, PRKCZ, STX1B, EIF4E3, COBL, DHX58, SNAP25, SLC12A7, KIF5C, ZNF423, MGLL, SHANK3, RIMS4, TMCC2, IL17D, MDM2, DEAF1, KCNJ9, COX7A1, DIRAS2, CACNA1H, GNG7, ADAMTS2, SPTB, NEBL, PHACTR3, SHANK1, DMRT3, GRIN2C, SPTBN2, FBXO41, PDE4DIP, THRA, TNR, RARA, ATOH8, CAMKK2, TLE5, CSPG4, DLGAP1, KIAA0513, SYN2, GFOD1

Column: 41467_2022_34514_MOESM10_ESM.xlsx-Sheet1-Supplementary_Data_7_Candidate_driver_genes_associated_with_DMRs_in_PFA_tumors
Caption: shared by all the patients (Supplementary Data 6); whereas in PFA patients, there were **7**  Supplementary Data 7
Genes (223): SUMO3, COL16A1, APBA2, CLPTM1L, MOV10L1, SCARF2, MMP17, GFAP, UBE2QL1, UBE2I, PPP2R2C, ZNF503, PCDHGC4, MSRA, CRHR1, MTSS1, DNAAF5, SHC3, ALDH1A3, CAPN2, ODAD3, XYLT1, USP35, DHRS4L2, LEP, DHX58, SALL1, NFE2L3, GMPPA, GNG11, CSMD1, TBC1D17, ANXA4, B3GNT9, TIAM1, SKI, TBC1D24, SACK1F, RXRA, PVRIG, NHERF2, KIT, RNF150, PPP2R1B, KCNK1, CCDC102A, PRKCD, ELL3, PAQR6, PLCH2, FGF14, UMODL1, AHRR, KIF3C, ZNF444, HTRA1, ENOX1, PITX1, TCEA2, L1CAM, SNAP25, SNAI1, BTBD19, DHRS4, CHID1, ACTA1, LGR6, CELF5, DLG3, ALKBH7, MAP1S, ACSS1, TM6SF1, FAT2, ESRRG, BRSK2, EXD3, TRIO, PPFIA4, LTB4R, GRM4, NKAIN3, KCNK9, TIMP2, SH3RF3, KLHL29, EBF1, ISLR2, CIBAR2, ZBTB7A, RNF112, INHBB, POLR2I, BCKDK, DENND2B, DLGAP1, NTN3, WLS, RBP1, ZNF664, MTMR7, ATP9B, UBASH3B, PIGZ, FXYD1, CRIP1, ZNF467, KCNA3, TBX1, SYN3, KCNQ2, RAP1GAP2, GAS2L1, NAPA, SPTBN2, FGF19, GRAMD1B, UBXN10, PARP10, NSD1, SDF4, MIDN, ALDH3B1, CHD7, HSD11B1L, SPSB1, KCNA1, PCDHA5, CACNA1D, ZYX, ABR, ANXA2, MYT1, PCDHAC2, DIP2B, LCOR, PCSK9, RASGEF1C, MCF2L, SEMA3B, COL5A3, SPMIP6, ROBO2, C22orf15, COMT, RFX4, SHISA6, PRKD2, MICAL2, COLEC11, RYR2, JARID2, FBXO2, CELF4, GNG7, ZNF598, KCNC1, TNR, PHYHIP, SH3BP5, GPRIN2, TOLLIP, ARHGAP39, ZNF511, VIPR2, MYT1L, SAMTOR, RIN3, ITGB4, NAPRT, HSPB8, DAB2IP, GALNT2, GMPR, ZNF219, PRKCE, MUC2, GEM, PARP12, PRRT1, LTBP3, DOP1B, FBXL7, COL9A2, COL15A1, PHGDH, MTUS1, PDLIM7, SCARA3, IGFBP2, EML2, LSM4, CFAP61, FHAD1, GRID2IP, PRDM8, FN3K, KCNJ9, C1orf198, ERC2, KIF5C, DPM2, PDZD2, LIN7A, LEFTY2, MMD2, AGPAT2, SPEF1, DGKI, C14orf132, IRF6, ATP2B2, GSTK1, FAM181A, KIAA0513, TMEM100, ITGA3, PDLIM4, PCSK1N, CDC25B, MGAT3, TECR, NR1D1
